Paper: PMC9822106 (part 87 of 178)
Source: Rummagene, which extracts columns of genes from supplementary tables. Genes are given as human symbols even where the study used another organism, and not in the table's order.

Column: pcbi.1010761.s009.xlsx-Epi_GEMs-V2330
Genes (41): PLCG2, BTAF1, ARMC8, C2CD3, NFATC2IP, RRAGB, NUP107, INTS8, ATXN2L, ZNF256, NECAP1, TTC13, FNIP2, TNFRSF13C, CNTRL, GM2A, BROX, HUS1B, CBFA2T2, TRIM73, TRUB1, NF1, FBLN2, SNRK, NGLY1, PTCH2, MIDEAS, RIMKLB, OTUD3, ZNF384, ZNF92, WWTR1, GTSF1, KIAA0586, ZNF790, CORO7, GALNT10, AMPD2, CEP128, SBF1, QTMAN

Column: pcbi.1010761.s009.xlsx-Epi_GEMs-V2331
Genes (50): POFUT4, GTF3C1, ZNF44, TPRN, RETREG1, SH3TC1, PDE12, TMEM182, KDM6B, ZNF836, ZNF675, MTMR11, ZNG1B, HIVEP2, AFAP1L2, RADX, SGSM3, PRDM15, XPO4, H1-4, RNASE2, ZNF516, APAF1, VCPKMT, CD101, AKT2, JAG1, NHLRC4, PTGS2, UCN, ARMCX5, KBTBD11, NBN, YY2, IL6R, CABLES2, KDM5D, LYAR, RFX1, DIS3L2, ZDHHC2, RESF1, CCDC18, RAB11FIP4, NREP, NUP214, SMARCD3, DGKE, PITPNC1, YJEFN3

Column: pcbi.1010761.s009.xlsx-Epi_GEMs-V2332
Genes (44): PDE6B, TMEM204, RCHY1, OBI1, ANKRD37, MTMR1, PIGB, DCP2, POC1B, EPCAM, ARSA, TET2, TNFRSF10D, IRF7, TIFA, FEM1A, KMT5C, CBR4, GJB6, TCEANC, ERO1A, ZNF571, GOLGA7B, STAT4, ATXN7L1, NEXN, UCN, CCNY, IL6ST, S100A12, LRCH3, ABHD5, ZNF2, TASOR2, POMT1, N4BP3, TNFSF15, TMEM267, FLVCR1, SPIN4, SLC39A9, ST3GAL5, SH2B1, PASK

Column: pcbi.1010761.s009.xlsx-Epi_GEMs-V2333
Genes (42): ISG15, ACTA2, CLSTN3, RPS6KA5, AP4B1, ARMC8, PI4KB, PRF1, JCHAIN, ARID2, KBTBD7, TMEM204, COL9A3, IGHMBP2, KLHL25, ZNG1E, WDR89, GRK3, STXBP5, ANXA1, NUDT16, ITGA5, CSRP2, PLAGL1, CCDC97, SEMA4F, CPE, TOR1AIP2, IFIT1, TMEM209, INPP4A, SNX29, PHF21A, LYL1, LRRC15, NF1, VPS13B, TMEM168, HACD1, CHST2, TBC1D31, ABTB3

Column: pcbi.1010761.s009.xlsx-Epi_GEMs-V2334
Genes (47): NF1, HEMK1, NCK2, RP9, ZNF562, CYP4V2, TXN, SPRR2D, DEPP1, BMP2K, TFE3, SFXN3, MED16, NEK7, OSTM1, RAB3D, CEP192, STRADA, IP6K1, SETD4, AKT2, PPP3CB, PLEKHA2, SPINT1, ARHGEF37, C3orf62, TUBB2A, MLH3, CPPED1, POLG, CNNM3, ZNF75A, TTC39B, PAQR3, MBTD1, TBPL1, CPNE8, SLC7A7, ZNF567, UVRAG, ACSM3, ZNF155, ALG12, FUT4, IFFO1, RPAP1, ANKRD49

Column: pcbi.1010761.s009.xlsx-Epi_GEMs-V2335
Genes (45): TTC31, ECM2, XPC, VEGFA, SLC27A2, HEG1, GARIN2, ZNF296, CDA, USP32, ZNF212, STRIP1, STAMBPL1, PDK4, FRS3, KLHL18, CXCL8, WWP1, GNB5, NFX1, DOK3, DDX60L, DAGLB, TNFRSF12A, DTX3L, PPP1R35, MAP3K7CL, TTBK2, CEPT1, TXNDC16, GPANK1, MBD6, SGSM1, TASL, TRIM52, PRRT3, WASHC4, ZCCHC3, ATF5, ZNF587B, KRT7, GPHRB, ZNF561, C1GALT1, CAV2

Column: pcbi.1010761.s009.xlsx-Epi_GEMs-V2336
Genes (45): PAPPA, B3GALT4, MPRIP, STAB1, TNKS, TNNI2, ME2, CDK19, PRPF3, APOBEC3D, BRCC3, NPLOC4, SIRPB2, CNOT10, TTF1, TNKS2, SH3BGRL2, ZNF766, VWA1, CCDC191, ZFX, RPS6KC1, FDXACB1, PRSS27, BRD1, ANKRD44, CFD, NCDN, SARM1, CBLB, ANGEL2, ADAMTS9, PRIMPOL, MT1X, ETNK1, HIPK3, ZNF101, KIDINS220, METTL4, PDGFA, PHF12, KIAA1958, LTB, CDK17, MARCKSL1

Column: pcbi.1010761.s009.xlsx-Epi_GEMs-V2337
Genes (46): PDIK1L, PSEN1, KPNA5, BACH1, MIGA2, RASGEF1B, POM121C, KLF12, BIRC3, JARID2, CPQ, ZNF253, SBF2, TRAF5, ZMIZ1, PLCG1, EAF1, PTGER4, PIGM, TMEM167B, GPNMB, TNFRSF18, ZNF592, TLR1, APOA1, MR1, MLYCD, NCKAP5L, SOD3, WDR27, LMNB1, MRE11, BANP, PDE4A, ADAM12, H2BC15, ZNF740, STIM2, CLCN7, ADPRH, ZNF567, CARNMT1, EPB41, TMEM62, RNF146, DPT

Column: pcbi.1010761.s009.xlsx-Epi_GEMs-V2338
Genes (43): BCL3, RSKR, GZF1, TFPI, UCN, CCPG1, SPATA20, DDX3Y, APOBEC3D, IL6, PXN, SCAI, CHORDC1, SLC60A2, HCAR3, TNRC6C, PPM1A, TM7SF2, ZNF821, OSBPL10, MGLL, TNFAIP2, PBXIP1, HES1, SP2, GOLGB1, DIP2B, KCTD2, LCORL, AGAP2, ITPKB, PRR5L, ZNF606, TRIM39, ZYG11B, DXO, TK2, DUSP4, ZNF700, NKD2, HBEGF, FYRD1, PLPP1

Column: pcbi.1010761.s009.xlsx-Epi_GEMs-V2339
Genes (44): SNAPC4, LY75, RBM12, IL17RB, NUDCD3, VPS13B, POLG, BEST1, RALGAPA1, TMEM168, OSBPL10, CMTM4, FBXO46, LAYN, NEU3, ARMC7, GTPBP2, ITPR1, RAF1, FYRD1, PFKFB3, CEMIP2, ABCB7, ZNF432, IRAK3, C5orf63, BCL2L1, ARMC5, SLC25A24, HGS, CHST15, TRAF3, GTF2IRD2, MTFP1, FEM1A, RAP1GDS1, ZNF814, KIAA0586, SMURF2, BTN3A1, RDH13, BLTP2, KLF5, USP4

Column: pcbi.1010761.s009.xlsx-Epi_GEMs-V2340
Genes (46): CDADC1, SLF1, MPP1, IQCN, NRF1, IDE, APBB3, KIAA0040, DUSP10, WDFY1, DIS3, ZRANB1, SIN3B, MAN2B1, CLMB, ZNF765, TRAF3, RENBP, PRSS8, HSPH1, NAA16, POMT1, ZNF432, TAF8, PACS1, TPCN2, PRDM1, SLC16A4, NFKB1, TACSTD2, H4C16, CMC1, BCL6, ORAI2, GRAMD1B, OTULIN, ARHGEF7, MKI67, ZNF407, JADE2, GMCL1, MTM1, SWSAP1, IL1R1, POLRMT, ULK3

Column: pcbi.1010761.s009.xlsx-Epi_GEMs-V2341
Genes (44): RNASE7, TTC22, ZNF277, ZBTB20, GAPVD1, ZNF398, WBP2NL, GATD3, EMP1, CLEC4A, WASHC2C, BLVRB, CLDN1, METTL15, FABP5, ZNF274, ZNF506, ARMH3, RAB33B, HSF4, CCRL2, CEP350, NFX1, ASPN, DDX60L, CENPM, DBF4B, SSBP3, RNF170, TBC1D20, YLPM1, SLC17A5, FGFBP3, MEPCE, PID1, SWT1, MALT1, TYK2, LRRC15, ZNF546, XYLT1, STXBP3, BIRC3, ZFYVE27

Column: pcbi.1010761.s009.xlsx-Epi_GEMs-V2342
Genes (46): UBLCP1, CAPN10, CCL21, ZNF222, IRAK1, S100A6, FCRLB, H1-0, CDK11B, SCYL3, PNPLA6, EPAS1, STAMBPL1, LENG8, SNX30, TRIB2, RAD51B, TMEM191C, CEP162, MTHFSD, MARF1, MRI1, SLC38A7, SEMA6B, MAFB, VPS45, USP11, PRKD3, MEF2D, H2AC20, ALS2, MAP4K4, MUC1, SMCHD1, GATD3, CABIN1, KICS2, GALT, USP20, SLC6A16, HSD17B7, ZNF875, STXBP5, ICA1L, FSTL1, EED

Column: pcbi.1010761.s009.xlsx-Epi_GEMs-V2343
Genes (42): MTA2, SIN3B, FOSL2, TSLIG2, ANKRD27, RFX5, PATZ1, TP53I11, STXBP2, GADD45A, LMOD3, HOXB4, MED14, CPEB4, APH1B, NREP, NKG7, IREB2, ENC1, FUCA1, OXNAD1, ZNF721, ABCA7, MAP1LC3B2, EEF1G, ZBTB24, DHX40, ARIH2, DTX3L, IRF9, NR3C1, FBXO48, MICU2, TNFRSF4, NLK, CKS2, KDM3A, ZNG1B, GATAD2A, CCL28, KLHDC4, THAP12

Column: pcbi.1010761.s009.xlsx-Epi_GEMs-V2344
Genes (47): TUG1, METAP1D, LY6K, SLC16A4, SPOP, IFI44L, PRXL2A, N4BP1, RFX7, MITF, LCAT, MPP1, LFNG, PRR14L, CEPT1, GPS2, PPP1R3B, UBR3, HMBOX1, CLEC2D, TMEM260, SP2, OTUD1, NR1D2, RIGI, CYP3A5, APBB3, CYP27A1, AGAP2, H2AC25, ASNSD1, NFX1, TBC1D10B, INTS15, RIC3, GPD1L, PRR5, FCHSD1, SSH1, RNF24, ICOS, ITGA1, RPRD1A, DNASE1L3, DENND1B, TCP11L2, PANK3

Column: pcbi.1010761.s009.xlsx-Epi_GEMs-V2345
Genes (41): EVI5L, CREBBP, ADGRG1, ZNF652, GGT1, ZNF84, GARRE1, EML4, GNB4, AXIN1, ING1, TRIM13, TLNRD1, PUS10, PSPC1, HNRNPLL, TSPOAP1, CAMK2D, ANGPT2, ZC3H6, TPSAB1, DBF4, NAF1, TMEM86B, ZNF526, ZNF600, MAP3K3, IRGQ, MARF1, ATMIN, TPP2, STX1A, PGM2L1, ZNF316, MEPCE, TRIOBP, CAMTA2, FGL2, MTHFSD, ZNF548, CNTRL

Column: pcbi.1010761.s009.xlsx-Epi_GEMs-V2346
Genes (43): FOXP3, WDR59, NUP43, INTS4, LHFPL6, PATL1, ZNF426, SPATA6, DUSP16, PTBP2, NEMP2, CLK2, ZNF707, TASOR, POGK, AMN1, ZHX3, TMEM87B, SLC35E1, SAMD8, CEP126, FAM193A, HSP90AA1, NFAM1, SMKR1, PTGER4, EPG5, FCSK, CLN3, CEPT1, CIPC, VNN1, VPS37B, HILPDA, C1orf56, RP2, TBP, AP2B1, ADGRE2, CAPN7, MTRFR, APOA1, FILIP1

Column: pcbi.1010761.s009.xlsx-Epi_GEMs-V2347
Genes (40): PARP6, ZFPM1, LTN1, PMEPA1, DCP1A, MT2A, SOCS5, BMI1, SFMBT2, NCOA7, INTS4, PI4KB, SOS2, NUP98, NBPF11, FEM1B, MCOLN1, RAB3D, BICRAL, ENGASE, PLAGL2, WDFY4, NCBP3, ABCD1, MYSM1, FBXW4, FOXJ3, VSTM1, PHF12, KRT16, HIPK1, CDK13, SCAI, ABCA7, NEMP2, TYMS, NUDT17, TLE4, NFIL3, CPNE2

Column: pcbi.1010761.s009.xlsx-Epi_GEMs-V2348
Genes (43): MIIP, SIN3A, TMEM127, U2AF1L4, ATP6V0A1, ATMIN, DGKQ, FBXL17, SULT2B1, RPS27, ITPKB, CAPN10, IFIT3, RNF111, IER5L, CD72, ARMCX3, MMD, LRRC37A2, PPP1R35, ZNF529, FRAT1, PDZD8, TIGD7, TRAPPC14, PCNX2, PRR4, LILRA5, PAPOLG, LRCH3, BICDL1, CRYAB, RBKS, MTMR6, ZFYVE16, PHAF1, ZFR, SGSM1, MRC1, CA13, CBX4, FAABTP, HMGCR

Column: pcbi.1010761.s009.xlsx-Epi_GEMs-V2349
Genes (43): TAF6L, TMEM63A, C1GALT1, FUCA1, DGKD, DIRAS3, TLR2, POC1B, VPS39, MBTD1, CRKL, MAST3, FBXW11, MAP1B, THAP1, SPTY2D1, SLC9A6, S100A6, PARP12, FBXO33, KIF1B, FBXL20, SMG7, RASA1, SMCR8, ASPM, TMEM161B, PDZD4, TMPRSS2, JUN, EXTL3, ARL17A, DYRK1B, U2AF1L4, ITGB4, VPS50, RIC1, ZKSCAN3, SNRK, ANXA3, PFKFB3, MAP2K4, SCO2

Column: pcbi.1010761.s009.xlsx-Epi_GEMs-V2350
Genes (46): RCN3, LPCAT1, LRRC37B, IDE, HERC3, REV3L, IRF2BPL, XKR8, AQP1, SLC16A4, R3HCC1L, CNOT6, EBI3, RNF24, TAOK2, PITPNM1, APAF1, MIGA2, TRRAP, FBLN2, AGR2, ACVRL1, ZNF451, ARNT, PIK3R3, C20orf204, SLC7A6, CLIC5, ATF7IP, TMEM63A, NPEPPS, BOLA2B, COXFA4L3, STS, WWTR1, PTER, ZSWIM8, SLCO4A1, SLC23A2, ZXDC, MIIP, ESF1, DHX30, PEX1, CNFN, SCAPER

Column: pcbi.1010761.s009.xlsx-Epi_GEMs-V2351
Genes (42): UBE2G2, ZHX3, EIF5A2, PTGIR, RP2, BNIP3, TOGARAM1, ADM, THRA, WDR54, PPP1R12C, EXD3, LAPTM4A, TMEM63A, ZNF548, MINDY1, CLMN, STMN3, GSDMB, PAFAH2, NAA16, KIFC2, MMP19, TRPS1, ZNF770, ZDHHC17, PDPK1, GMEB2, LIMA1, DMGDH, SEC24A, P4HA1, ZFHX3, PPP1R10, TUBB4B, DHX38, RNF135, DAAM1, LSM14B, FOXK2, TTC12, TLE3

Column: pcbi.1010761.s009.xlsx-Epi_GEMs-V2352
Genes (45): PAQR3, CHI3L1, SRGAP2B, TGFBRAP1, MRNIP, LGMN, ATP5MGL, THRA, SGSM1, ALG12, C2CD5, ZSWIM1, EGLN3, ITGA10, CCSAP, MITF, CHST15, COX4I2, PIKFYVE, SLC24A1, FAM13A, IRAK4, ARHGAP11B, ZNF493, TRABD2A, PRRT3, GAN, SNRK, SAMD9L, TRAPPC14, PIDD1, FAR1, SBNO2, SYNGAP1, TSLIG2, TTC7A, PLXNB2, ADPRH, KIAA2013, OSGIN2, ACSL4, ZNF862, CRTC3, RCN3, FZD10

Column: pcbi.1010761.s009.xlsx-Epi_GEMs-V2353
Genes (41): ASAP1, SRBD1, IRGQ, SLC38A12, TAF1C, ZNF517, GGA3, NBPF10, CES2, FHIP2B, MACC1, ZDHHC2, CDHR3, ETV3, GAPDH, MCOLN1, FBXL3, FBXO38, IL13RA1, CLIP4, PHAF1, RCBTB1, ASB1, RNF220, FAM117B, PCNX1, CD6, OSTM1, WNT10A, NCOA2, AP4E1, CC2D1A, ABHD15, PPP1R14B, ZZEF1, AKAP8L, ANKRD27, MTREX, TRMT10C, AP1M1, TMEM255B

Column: pcbi.1010761.s009.xlsx-Epi_GEMs-V2354
Genes (42): CHN1, SCIMP, S100P, DENND2C, RIPK3, ITIH5, GCSAM, HSPB8, PLCG1, TMEM33, BCL2L1, MAD2L1, NNT, NCDN, EP400, PPFIA1, OAS3, TLR4, SGK1, UIMC1, RAD51B, SGMS2, TTC7A, ARAP1, EPS8L1, PPP1R12C, AKNA, TYMS, ATG2A, BCL9L, ZFHX3, AMPD3, SOCS2, YLPM1, RBM12B, APOBEC3C, CCL2, PLXDC1, CAPS, WWP2, HERC6, CABIN1

Column: pcbi.1010761.s009.xlsx-Epi_GEMs-V2355
Genes (42): ACOT4, SRF, SLC25A53, BHLHE40, SRGAP2, KRT80, REL, ZBTB22, CCDC88B, CD4, KLHL24, RAP1GAP2, ZNF780B, CTSD, SS18L1, CCDC126, RARRES2, TASOR, NEK9, CUL4B, YBX3, GABBR1, IL13RA1, DMAC2L, BMI1, HELB, OBI1, GSTM3, CNPPD1, KIAA0319L, EMB, ZBTB11, ZMAT1, FXYD6, SAXO6, MBD2, SBNO1, CPM, LRIF1, TRERF1, ZBTB48, RFXAP

Column: pcbi.1010761.s009.xlsx-Epi_GEMs-V2356
Genes (45): NR4A1, TRAF1, ZFC3H1, EAF1, RBM47, C1GALT1, ADTRP, CAMK1, KRT18, PRPF18, RIN3, PDE4A, CST3, JAK2, SLC7A7, ZNF816, CSF1, WDR59, GZF1, CDK10, DCUN1D1, ETFBKMT, SPRR2D, POLI, ZC3H4, MX1, AREG, ZNF550, SGSM3, FNDC3B, TNFRSF9, NAAA, CAPN7, ZBED5, PMAIP1, SMIM8, LGALS3, SGSH, CABIN1, NOMO1, UBXN11, SPINK2, DENND4C, FMR1, SRPX

Column: pcbi.1010761.s009.xlsx-Epi_GEMs-V2357
Genes (43): ZBTB26, LPCAT2, TMCC3, MOB1B, ST6GALNAC3, MICB, HDAC10, YJU2B, NRL, TECPR1, IER5L, INSR, ELMO2, TNFRSF1B, TSPAN4, HBB, DNAJC16, COL8A1, MPHOSPH9, C2CD2L, CPAMD8, FEM1C, KAT6B, ZNF587, MBTPS1, ZFX, OAS3, GPALPP1, INPP5A, IRF2BPL, NUSAP1, ARMCX4, BACH1, MPRIP, IFIT1, SERINC5, UFL1, LAMA4, NEDD9, HIVEP2, ENPP4, COL6A3, ZNF585A

Column: pcbi.1010761.s009.xlsx-Epi_GEMs-V2358
Genes (43): TCN2, RNF43, ZNF227, NF1, CUL5, ZBTB4, SORT1, PHLDB3, ALDOC, FBXO21, MFAP2, FBXL17, IQSEC1, TLE1, NUP107, SNX27, PHF21A, RPGR, AKT3, POMT1, CLMN, HERC2, S100A11, GZMA, DENND3, USP18, MARCKS, OBI1, DAB2, KLK8, ZCCHC8, TMX3, GPR137B, DHX58, SBF1, OGT, SAMTOR, CAMK1, TOP2B, MED15, CDKN1A, SPG11, S100A16

Column: pcbi.1010761.s009.xlsx-Epi_GEMs-V2359
Genes (44): ABCA4, CHSY1, PGPEP1, KBTBD7, KLF10, SAMTOR, TBP, ZNF526, PROSER1, PIEZO2, PI4KA, SPEF2, AXL, SLC7A11, GNLY, RRP12, ME2, LY75, RPRD2, TTF1, ADAMTS1, AKAP11, WWP1, ADRB2, RHEX, DDX10, ZNF790, FHL3, SNAPC1, VPS13D, PERP, C2orf68, CLOCK, LPGAT1, WASHC4, ZNF583, GPR82, UMAD1, TENT2, IL23A, RNFT1, MIA3, FAM13A, HACD1

Column: pcbi.1010761.s009.xlsx-Epi_GEMs-V2360
Genes (44): PGBD4, RARRES1, LPCAT1, CA11, CTSO, VPS45, EID2B, NAB1, ZNF101, ZNF266, INTS1, RBM10, RAB27B, TMEM41B, PANK3, SDE2, ESCO1, SYP, EHF, LAPTM4A, TRUB1, HIF1AN, ZZEF1, SESN2, TYMS, HMGCS1, SEC24B, ZCCHC3, MTMR11, METTL22, STAM2, CWC22, ALG6, TAF1, ZEB1, ZNF669, ZNF225, MMP19, TNFSF13B, TRAPPC10, ZNF646, SNAPC4, IKBKE, CACUL1

Column: pcbi.1010761.s009.xlsx-Epi_GEMs-V2361
Genes (40): ZNF296, ZXDC, ARIH1, ASTE1, CYB5D2, SELL, ZNF280C, TPRG1, SPATA2L, LSM14B, ZNF417, HSPH1, CDK19, TOP2B, USP4, ARMCX4, ATXN7L3B, DCLRE1C, NEK8, DMXL2, AKT2, GJA1, ACP3, TRUB1, UBA7, MTERF2, CFD, ZNF324, MXRA8, BRCC3, MKNK1, ZBTB4, TFRC, SHLD1, IL1RAP, ZNF12, BICD1, VPS50, GADD45A, GZMA

Column: pcbi.1010761.s009.xlsx-Epi_GEMs-V2362
Genes (44): CRYAB, CYTH3, RABGEF1, KPNA5, CORO1C, ZFX, RGS3, CHMP7, NAGA, SRGAP2B, CCDC80, RAF1, PDGFRA, OSTM1, EHF, BANK1, SLAMF6, ANKRD42, PRPF3, EIF4E3, BCL2L1, WIPF3, ARHGAP19, TCTA, CCDC57, MKNK2, AKTIP, SIK3, SERP2, MARCKS, LSR, TTF1, SELE, PPM1K, USF1, MOAP1, NOMO3, ZNF256, WDR73, AGMAT, RHBDF2, MAP2K4, TSPAN7, ZNF544

Column: pcbi.1010761.s009.xlsx-Epi_GEMs-V2363
Genes (46): TIA1, MED23, LGALS8, AHCYL2, NAP1L5, RNF220, SETD1A, FANCB, SOX4, ESCO1, MYD88, MIOS, HCAR3, FUT4, PARD6A, DENND6A, VIPR1, AASDH, TBC1D25, CDKN1C, CPNE8, ZNF384, RNF216, ZNF468, ZNF200, CD1D, ULK1, PNPLA6, MMAA, FAM13A, ZNF516, NXPE3, PGBD4, ZNF563, SLC35E2B, PHKA2, COG8, SPHK2, CEP170, ADTRP, PIKFYVE, LRRC14, GGA2, ITGB8, LRRC75A, DPYSL2

Column: pcbi.1010761.s009.xlsx-Epi_GEMs-V2364
Genes (43): C5orf63, TENT4B, DSC2, PLPP1, MLLT6, ZNF248, GRHL1, CHD7, ZBED6, DUSP18, INTS4, KHDC4, RFX1, KLHL12, IFI6, MILR1, ANKRD44, SOCS5, RFXAP, AKTIP, FAM217B, CENATAC, TRAK2, TAF1C, ACACB, KLHDC10, MTA2, LENG8, AP3M1, PROK2, KBTBD7, EPS8L1, GOLPH3, AGFG2, HAUS3, C5orf22, RUBCN, LPGAT1, ZBTB7B, ENC1, RNF39, PTGR3, RIN3

Column: pcbi.1010761.s009.xlsx-Epi_GEMs-V2365
Genes (41): GDPD1, PABPC3, ZNF254, KLHL9, ASCC3, ABCC10, CA11, ZBTB11, ZGLP1, CDCA7, SMURF2, PNPT1, SLC25A20, MORC3, RADX, PCNX2, SNX27, NKRF, PLCH2, ECD, PRPF39, LAMC1, PTPRE, PXN, NR1D2, FAM193A, IFIT1, SNX20, CCL8, LRRN3, AGO3, ZNF783, SIN3B, RAB4B, UCN, EVI5L, SLC49A3, PHF2, SLC18B1, GALNT10, DHX37

Column: pcbi.1010761.s009.xlsx-Epi_GEMs-V2366
Genes (45): SPATA33, F3, RAB33B, PDGFA, ABCA7, VCPKMT, POGZ, BMAL1, MCM9, MINDY1, SPINT2, SLC22A15, ZNF836, PLEKHO2, KANSL3, STXBP5, ATOSB, SLC38A7, RGS5, CCNT2, CD163, RRM2, S100A2, METTL3, KPNA2, ZNF302, ATP13A3, TNS2, FCHSD1, EZH1, MAL, KLHL6, ZNF548, RPTOR, SIDT2, AKAP8L, ZFP90, HCAR3, TUBGCP6, TRIM52, GPATCH1, SECISBP2L, DENND11, TRAFD1, CSTB

Column: pcbi.1010761.s009.xlsx-Epi_GEMs-V2367
Genes (48): MBD6, SLC2A13, DHRS9, DOCK5, HOXD8, FOSL2, LRRC8D, TCFL5, RFX3, RNF146, TYW5, ZDHHC2, CXCL12, EEIG1, SMIM14, ZNF778, TRAF6, TYW1B, LMNB1, PGBD2, DHX30, GEMIN7, PRKCA, GTF3C1, ARRDC2, PLEKHO2, SUPT6H, ELMO2, FIZ1, MAGEE1, BKGD, SEMA3C, BRPF3, ACER3, KMT2C, ARL17A, ZFYVE27, PLEK, CLASP1, SAA2, PLAGL2, NCOA6, ARHGEF3, FAXDC2, MRTFB, MPPE1, VPS13B, PDLIM1

Column: pcbi.1010761.s009.xlsx-Epi_GEMs-V2368
Genes (39): AMIGO2, NCCRP1, VPS39, TSPAN1, MGRN1, ZNF76, LRIG1, TRIM41, APOM, KCNK6, COLGALT2, KIAA0825, CLDN3, ZNF317, PANK3, CDH13, METTL3, VPS45, USP4, SLC35A3, HAMP, CMTR1, ALDH3B1, S100A7, NINL, RABGAP1, ABHD18, RTN1, ZNF524, C3orf38, TRAPPC8, INTS3, CAMK2D, FRYL, COX18, VPS54, DOCK9, STRIP1, USPL1

Column: pcbi.1010761.s009.xlsx-Epi_GEMs-V2369
Genes (46): TMEM267, PARD6B, HCFC1, CCDC28A, GABBR1, MDK, OSBPL11, MTF1, SLC25A36, LRRC26, VAMP4, HPS3, SUGP2, TMEM144, ZDHHC7, SRBD1, RAB12, CCDC57, SMNDC1, SGMS1, GALT, AQR, IGSF8, BTAF1, LRRC32, EPCIP, MIA2, SUPT3H, C19orf33, RAB11FIP2, RBM27, DHX57, VPS45, LSM14B, JOSD1, CD177, PNP, PABIR2, HES1, HACD1, PDLIM4, PPP1R3B, PPP1R3F, NDRG1, CBLB, NCDN

Column: pcbi.1010761.s009.xlsx-Epi_GEMs-V2370
Genes (45): SGSM3, VPS52, WDR5B, CAMTA2, CSF2RB, CSTB, H3-5, RBM22, HCFC2, TBCD, CFP, TLR2, PTPN22, CHERP, ZNF586, SLC26A2, PEX6, SRD5A3, CD9, CDK17, ZNF841, TRAPPC10, TFEC, ZKSCAN8, SEC24B, CHST2, CXCL2, ZNF445, LAMA4, BMP2K, DRC12, SLC17A5, ERMAP, TNKS, DUOXA2, JARID2, RNPC3, TRRAP, USP21, MILR1, S100A16, MCM3, STXBP4, DENND4A, MMP7

Column: pcbi.1010761.s009.xlsx-Epi_GEMs-V2371
Genes (42): WDFY3, SLC37A3, DHX34, KIR3DL2, ZKSCAN1, USP36, MS4A1, ULK1, LRRC25, PUM2, CAMK1, ARB2A, GPRIN3, KCNMB3, CENPF, ASF1A, GNA13, EP300, TTLL4, KLF2, RDH13, MSLN, S1PR2, RANBP9, ZNF816, ZNF292, TRAK2, LYL1, PRICKLE4, SLC18B1, GSR, RAPGEF1, PPOX, KIAA0513, KLK8, DENND6A, LPAR5, ANPEP, EPHA2, MTF1, VIRMA, CDK11B

Column: pcbi.1010761.s009.xlsx-Epi_GEMs-V2372
Genes (41): SLC39A9, TFPI2, ATF3, CCNA2, ETV1, ZNF75D, CCDC186, SYK, TRMT10B, ZNF765, LIPT1, CPVL, PWWP2A, PRKX, SPATA33, GSN, KIZ, BDKRB2, NF1, APCDD1, COG3, POLR1F, KRT5, TAOK1, FCRL6, TNFRSF1B, KLF5, USP25, MICAL3, C5AR2, DCAF1, REXO1, CXCR3, FCSK, SLC18B1, RCAN1, CRTC3, HSD17B7, FBXO9, MARCO, CSNK1G3

Column: pcbi.1010761.s009.xlsx-Epi_GEMs-V2373
Genes (42): TGFBR3L, MAP1LC3B2, PITPNM2, MCTP2, SPATA13, RPRD2, TUG1, CCDC174, PLA2G6, TRIM23, TNFRSF18, SENP1, DDX19A, IFI30, HVCN1, ARID4A, ASAP1, FHOD1, RIC8B, CEACAM4, KDM5D, PPM1A, TOR1AIP2, EZH1, NPDC1, ZNF280D, MYADM, RB1, TAS2R14, SMG7, POC5, PRKACA, NSUN5, SCLT1, NECAP1, PARP12, CLSTN3, HERC4, CNOT4, TRABD2A, TTC12, UBE3D

Column: pcbi.1010761.s009.xlsx-Epi_GEMs-V2374
Genes (45): GRN, FAM25A, TRAF5, HHEX, SLX4, DNAJC13, MAOB, PAQR3, CCDC142, TCEANC2, PTPN22, SENP6, PFKFB4, CCDC184, USP49, CALML5, ZNF211, ABCC1, FCF1, TMOD1, LENG1, ATE1, ASF1A, ICOSLG, RABGEF1, KDM3A, TDRD9, HERC4, TMEM267, GTPBP1, CLASP2, DNAJC16, NBPF12, TNFRSF10A, TOR1AIP1, MYO7A, CALML3, RPAP2, PRH1, B3GAT2, PDGFRA, OPA1, NUAK1, PRMT2IP, PBX2

Column: pcbi.1010761.s009.xlsx-Epi_GEMs-V2375
Genes (45): STK32C, H4C8, SMIM5, EFNA5, SLC10A7, STRBP, ARIH1, KAT6A, CCNG2, ZNF506, SLK, DOCK5, MAFK, TMEM154, ANKHD1, TP53INP2, METTL18, SLN, TGFBR1, ZNF675, PUM2, POFUT2, TCN2, PCNX1, PTP4A3, NHSL2, TRIB2, GTPBP10, AMTN, MALL, KIF3A, CNFN, TBC1D4, ZBTB44, OPA1, ABCB10, PEX1, NATD1, SHC1, IGF2, DCAKD, RRAGB, NCF4, CSKMT, ARHGEF9

Column: pcbi.1010761.s009.xlsx-Epi_GEMs-V2376
Genes (41): WDR59, CCR7, AP1AR, VMAC, ZNF775, PPP3R1, RGS18, AQR, PLCB1, WHRN, SLC2A6, ZNF624, PDE7A, MAN2A2, ELAPOR1, UPK1B, PRKACB, SETDB1, TCOF1, VPS36, NPHP3, TTBK2, P2RX7, PTN, C2orf68, DHRS1, FYCO1, MLXIP, RASGRP4, PDGFRA, JMY, LIN37, LRP2BP, EPHA1, PARP4, RRN3, PDGFA, GALNT7, AVL9, PTPRN2, ARL11

Column: pcbi.1010761.s009.xlsx-Epi_GEMs-V2377
Genes (42): PDK3, ZNF18, PRSS22, AQP9, RELL2, HSPA6, USP28, CFB, EPC2, WDR27, STMN3, KCTD2, MAP3K3, RFX7, CPVL, LRIF1, GAB1, ZBTB35, ZBTB4, MVB12B, GPBAR1, SUZ12, MUC1, NOTCH1, RAD9A, INSIG1, CNST, CXCL3, ATP11B, CXXC5, ZMYM6, SLC37A3, EGLN3, TMEM161B, FBXO31, HOXB2, MICA, COXFA4L2, TAOK1, JOSD1, ATXN7L2, SEC23A

Column: pcbi.1010761.s009.xlsx-Epi_GEMs-V2378
Genes (43): TRAPPC2, AKR1C2, SEL1L3, OVOL1, ZKSCAN1, CTSB, PITPNC1, GPR155, SLC9B1, HNRNPUL2, MTMR4, LGMN, DAAM1, AHCYL2, DNAJC5, RNASEK, CHCHD6, PNPLA6, G2E3, PARP16, APOC1, SAMD8, CCDC82, MAP3K7, PSCA, FCSK, NDE1, TAB2, MAP3K14, FLVCR1, KLC1, OGT, RAB2B, CFH, CCNT1, USP47, RNF39, EMILIN2, PRIMPOL, ZNF689, FBRSL1, CLDN15, DHX38

Column: pcbi.1010761.s009.xlsx-Epi_GEMs-V2379
Genes (45): ERRFI1, TMT1A, ZNF654, NINJ2, OASL, TMEM158, B3GNT5, CKM, SDC4, SLAMF9, TCF20, ZNF773, DCAKD, AKNA, METTL16, ETV1, TIRAP, TRIM14, RBM48, HDAC7, MGRN1, TFE3, ABCD1, PGGHG, DYNC2I1, NIBAN2, AGK, THEM4, STAU2, FAM199X, DIABLO, TMEM116, H3-5, ZNF432, FAM228B, WASHC1, CWC22, FCGR1A, ZNF16, C1orf54, PDE4D, HACD4, PPTC7, SNX30, ADCY7

Column: pcbi.1010761.s009.xlsx-Epi_GEMs-V2380
Genes (43): CAMKK2, OMA1, BCAS3, UBOX5, GBP3, ZNF217, ARSB, ZNF740, MOAP1, SCAMP4, HSPA1L, TDO2, RALGPS2, MAP2K4, TMOD2, FAM91A1, ADIRF, UTY, RBKS, ZNF654, LAYN, SEMA6A, MARK2, ADAMTS1, ZBTB22, AGO3, PDE12, SERTAD3, ARHGEF26, ASB7, NIBAN2, GAS1, PIBF1, FBXW7, BCOR, CWF19L2, PRRT2, TRIM58, DNAH1, MYD88, FBXO3, NCOA6, SNAPC1

Column: pcbi.1010761.s009.xlsx-Epi_GEMs-V2381
Genes (41): FHOD1, TNFRSF21, FAM162B, PATZ1, ST3GAL1, CSGALNACT2, TDRD3, GTF2H2C, ZSWIM8, PRAM1, DENND10, C2CD3, ARRB1, MORC3, WDR26, RALGAPA2, TMT1A, CHRNB1, TXNDC11, STX17, TVP23C, KDM2B, ZNF384, SOAT1, ALS2, MAP7D3, ASTE1, SMCHD1, BEX2, SUGCT, SERINC2, CCL4, ZNF790, TPCN2, PRRC2A, PAQR3, MGST1, CHD1L, PDK3, RAPGEF2, RBM12B

Column: pcbi.1010761.s009.xlsx-Epi_GEMs-V2382
Genes (45): SPEF2, DSTYK, ASB2, AASDH, RNASE7, TUBE1, STK26, AKAP7, RFWD3, ZNF148, NXPH4, AHCYL2, MAP4K2, CPSF7, PIGG, CLEC4E, TDRD7, NEO1, SLC30A4, AREL1, RCAN1, RNF41, TAB3, GPNMB, THAP1, KIAA0930, ZNF432, FRS3, PCID2, TXNDC16, MACC1, NUP50, USP11, CCDC136, ZNF569, ATOSB, MARK2, FBXO41, PPIC, UBE4B, DUOX2, DOCK5, ZNF841, C5AR2, USP47

Column: pcbi.1010761.s009.xlsx-Epi_GEMs-V2383
Genes (44): XBP1, HOMER1, EEIG2, INAFM1, ABL2, ZNF432, KIDINS220, SYNJ2BP, ZNF668, ZNF891, GTF3C1, RGS16, XPA, ECE1, AKAP10, STAT2, MIEF1, ZNF527, TTC21B, TRIM5, MAVS, LPAR6, PEX26, LFNG, SPRR2E, CWF19L2, RAB21, DUS2, SP1, TYW1B, SYNJ1, CRKL, HTT, HK2, STK32C, USP47, MAP7D3, CHMP6, MEMO1, IFITM3, MMAA, ATG9B, SIN3B, AGK

Column: pcbi.1010761.s009.xlsx-Epi_GEMs-V2384
Genes (42): ZNF606, C3, FYCO1, FSCN1, TNF, GSE1, COL19A1, THADA, NUP214, SLC15A4, PHC3, ASTE1, POLR1F, HSPA1B, NT5C3A, ASGR1, C21orf91, MAP3K3, FOXP4, SPATA20, RPRD1B, ELL, SCX, CD14, DOP1A, UFL1, CYP24A1, TINAGL1, PTMA, ZNF2, TK2, SEC24D, PROSER1, AKAP8, DTX3L, GDAP2, GABRP, WNT2, OTUD7B, ZNF28, ABHD13, EPS15L1

Column: pcbi.1010761.s009.xlsx-Epi_GEMs-V2385
Genes (46): TRAPPC2, ZDHHC18, MRTFB, JDP2, HEY1, GNS, CDKN2D, IRF8, AFAP1L2, ABRAXAS1, FBXL5, LHPP, NSG1, SPHK2, CMTR2, TMEM170B, ZMYND8, UCN, TRMT10C, ZNF597, TMEM45A, ZNF383, PYROXD1, LPL, FES, AP3S2, RASSF3, APOBEC3F, MEF2D, KLHL26, SLC7A6OS, LDLRAP1, CD302, TGFBRAP1, ATP1B3, UBN2, THRA, GADD45A, COX18, HOMER1, YTHDC2, PATZ1, SNIP1, PLAGL1, AHI1, RHOT1

Column: pcbi.1010761.s009.xlsx-Epi_GEMs-V2386
Genes (46): TMEM62, SRRT, GOLGA8A, KMT5C, SGPP1, ZNF398, VPS41, CRTC1, EXOC2, SYNE3, CHI3L2, KCNMA1, SGK3, ZNF830, AGFG1, CTSW, CLEC7A, PTX3, ZC3H10, CHD3, HELQ, CHKB, ZNF184, PRDM8, SENP5, GIMAP6, RHOBTB3, PAPOLG, SELENON, PIP4P2, S100A16, JDP2, RABGEF1, CENPC, STAT4, DENND10, CTSC, RBL1, GTF2IRD2, SWT1, ZBTB20, KIAA2013, MMD, PPTC7, ZNF48, ZFC3H1

Column: pcbi.1010761.s009.xlsx-Epi_GEMs-V2387
Genes (41): PCED1B, C19orf33, SMAD3, DAGLB, SLF1, POLG, PRRC2A, MT1M, LMNA, SLC26A2, HAUS3, TSC22D1, PTPN12, ZFP30, PMEPA1, ADAP1, ATP10D, STEAP1, COL6A3, HOOK3, ZNF329, ZNF500, IER5L, EDNRB, TTC32, CXorf38, ZNF879, MAP3K11, MYL2, JAZF1, CENPL, CHD8, RBM22, CHERP, MMP2, SLC37A3, ITPKB, RPAP1, METTL17, MED16, PLBD1

Column: pcbi.1010761.s009.xlsx-Epi_GEMs-V2388
Genes (43): DGKD, KRT8, DICER1, P2RX7, SLC2A11, TSHZ1, IFIT2, CLEC12A, GK, TNNT1, PCNA, RNASEK, LETM2, ZNF525, ZNF10, CDHR3, KLK8, GLIPR2, SCYL3, LIMK1, RNGTT, PARD6B, APOL3, GALNT1, AKAP11, SGSM3, SULF1, XPO4, CCNG2, QTMAN, PI4KA, P2RY10, ZNF551, IL1R1, PHF2, IRF7, WDR11, AFF1, PIGN, UBXN7, IL6R, MFHAS1, C12orf60

Column: pcbi.1010761.s009.xlsx-Epi_GEMs-V2389
Genes (42): PCID2, PDE7A, CD302, MMRN2, ZCCHC2, MLYCD, MAPK14, ADIRF, DUSP5, AMPD2, ASNSD1, GLMN, RGCC, LHPP, CLN8, SIGLEC5, LETM2, RABGEF1, IL1R2, ZNF461, ASB1, METTL17, ZC3H4, RAB9A, BLTP3A, NUDT19, TMEM209, TNFAIP6, FEM1A, MT1G, MRPL53, ACYP2, NUAK2, ZNF790, MLLT11, KCTD20, ANAPC1, ACTN1, ATAD2B, SIGLEC10, RBM34, ZC3H10

Column: pcbi.1010761.s009.xlsx-Epi_GEMs-V2390
Genes (47): TNRC6C, SMAD5, IL17RA, RPA1, SHROOM4, DENND4B, STEAP2, IPO8, TRAPPC8, KLF10, SHTN1, PLEKHO2, TMEM131L, CLOCK, OSGIN2, PPP1R21, ZBTB41, RCHY1, PDE12, SPRTN, CHKB, PER1, IGF2R, CCDC142, XPO7, USE1, DBF4B, DMAC2L, NXPE3, CYYR1, MYL11, TATDN2, ACTA2, MYCT1, PNP, RAMP1, NOL12, NPAT, TRIOBP, NOTCH1, KLHL27, ABHD13, ZNF605, RIF1, CXCL2, MMP17, ATP9B

Column: pcbi.1010761.s009.xlsx-Epi_GEMs-V2391
Genes (47): CA11, C19orf38, SLC38A12, TAF6L, SLC36A4, TRIOBP, COG5, ZNF683, RNF103, ZFP62, MRPL10, KAT7, SAMTOR, KLHL12, BANP, ZNF345, ZNHIT6, RANGRF, HYCC2, RPS3, MAST4, BLTP1, TMX3, ZNF821, FBLN2, TDRD7, NR2F1, RANBP9, DGKE, CPD, SCYL2, H1-0, AJM1, SLC16A10, KLRK1, ZNF200, ARL17A, DOT1L, EPHA2, PRG4, FOLR3, RPS6KA4, NBPF14, TNRC6C, TMLHE, ADAMTS6, SENP6

Column: pcbi.1010761.s009.xlsx-Epi_GEMs-V2392
Genes (44): PAFAH2, LIN7A, ZNF212, GPATCH1, HBB, TMEM87B, MADD, RBM41, HEG1, TMEM156, SERAC1, ADAMDEC1, PERP, NOL4L, TM7SF2, SLC45A3, AKAP11, TRIM5, SMARCD3, ZNF562, C2orf68, SFXN3, ZNF665, TUT7, STX12, PNPT1, ATP7A, F3, LAMB2, ZNF775, CPSF7, ZNF518B, NSMAF, TSHZ2, ZSWIM4, RPS6KB1, EXOC3, INPP4A, COL3A1, DGCR8, SH3BP2, ARRDC2, CSF3R, STXBP4

Column: pcbi.1010761.s009.xlsx-Epi_GEMs-V2393
Genes (45): ZNF335, DHX34, POLD4, ANKRD27, HDAC9, ACP6, SIRAL2, INTS4, IRF2BP2, CLN8, PCSK5, TRAPPC8, RDH13, ADAT2, ZNF100, EIF2AK3, PURA, CLDN14, MATN2, HEXIM1, FBRSL1, DEPDC5, IFRD1, MED15, PPFIBP1, ZNF384, LAMC1, TCEANC2, RAB5B, USP53, NPIPB15, ABCD4, ZNF675, CD93, ADAMTS4, DGKH, ZNF266, TRIM66, MROH1, PDE3B, UVSSA, XPA, PTPRG, PUS10, SLC2A13

Column: pcbi.1010761.s009.xlsx-Epi_GEMs-V2394
Genes (45): DCTN4, IER2, LILRA6, PRRC2B, TNFRSF4, TRMT10C, ZNF688, RBSN, GNL3L, ITGAE, H2BC5, RRP12, RPL23A, PATL2, RANBP2, OXR1, FCGBP, VWA1, ZSWIM1, ZNF136, TRIQK, FNDC3A, DNAJC16, TRIB2, APOLD1, POLG, IGSF6, HERC1, TM4SF1, TIRAP, CARS2, ASPHD2, LGALS8, ZNF507, MTMR12, CNTRL, DTX3, FCRLB, KLHL28, MAP3K1, NPAT, PYROXD2, MGP, DNASE1L3, IRF2BP2

Column: pcbi.1010761.s009.xlsx-Epi_GEMs-V2395
Genes (44): SOS1, MLKL, USP20, MED16, AGFG2, RNFT1, CCDC82, CKAP4, SPOPL, ATG2A, IDO1, GDAP2, RXRB, RAMP1, KDM6A, TMEM229B, SPIDR, RRAS2, UBE2V1, MEX3C, UNC13D, TAOK1, SELENOP, ECE1, ZNF654, ZNF224, EXOG, SUGP2, TTC39B, GZMA, SKI, C2orf69, COL10A1, BCDIN3D, TMEM191C, FBXO48, VPS18, BCL3, NISCH, MTUS1, CLASP2, SEC23IP, STK24, PNPLA2

Column: pcbi.1010761.s009.xlsx-Epi_GEMs-V2396
Genes (42): GPR68, USF3, ID3, SRGN, USP21, HINFP, AP4E1, ANKRD37, ZNF74, MFSD11, HVCN1, MIGA1, TGFBR1, ZFP62, APOL3, RGS2, CD40, TMEM161B, ATG2A, ARRDC2, MAP3K3, IFITM3, SOS1, ZMYM3, ATP1B1, COQ10A, ZNF785, TRAF5, VIRMA, HS3ST3B1, VPS50, S100A8, TMEM260, ZNF77, RCAN1, ZNF628, MTMR11, KRT17, RAB1B, BRICD5, SLC25A30, TENT4B

Column: pcbi.1010761.s009.xlsx-Epi_GEMs-V2397
Genes (45): ZNF527, TAF1A, ZMYND11, LRRC14, N4BP1, PRMT7, ZNF845, RAB11FIP2, S1PR2, ARRB1, ZNF780A, KMT2C, CTCF, TAF3, FBXO38, MFGE8, PLAGL2, SH2D3C, L3MBTL4, P4HA2, NAIP, FAABTP, ALS2, ZBED6, IP6K1, RAF1, PERP, TRMT13, ELL2, KRT7, INO80D, NBL1, ZNF33A, CAAP1, FKBP4, PIGM, EPM2AIP1, KLHDC1, HOMER1, BCOR, ANKRD37, MMGT1, SRF, DNASE1, GTF2IRD2

Column: pcbi.1010761.s009.xlsx-Epi_GEMs-V2398
Genes (43): SPG11, USP9X, MAP3K11, MEX3C, ZBED5, CCDC174, RIC8B, CYRIA, MGST1, IPMK, IL11, ZDHHC20, ACSF3, UNC13D, PPIP5K2, JHY, SPIDR, RIPK3, PEX6, FBXO28, MCM3AP, SIK3, ZNF766, BRWD3, SLC45A3, ZNF654, ATG9B, MRTFB, LIN7A, ZNF200, MICA, LIMK1, TMEM181, RPRD1B, DUSP2, PRKAB2, ZNG1E, REM2, MAPK8IP3, ZBTB2, APOBEC3C, POFUT2, RANBP9

Column: pcbi.1010761.s009.xlsx-Epi_GEMs-V2399
Genes (42): CYYR1, DSG3, KDM5C, APBB3, PURB, SLC33A1, RC3H1, DENND5A, EVI5L, SEZ6, ZCCHC7, LATS1, TBC1D20, COQ10A, RAD17, DSE, POLR3A, AP5Z1, GPHRB, WDR44, TNFRSF10A, TPD52, TIMP3, SYTL2, PABPC1L, KCTD7, CREB1, TXN, QSOX1, INPP4A, CYP1B1, CCDC28A, MED29, GOLGA8Q, ZFP62, PTGER4, CIPC, EGR1, ZFP14, PPM1N, SERAC1, IGFBP5

Column: pcbi.1010761.s009.xlsx-Epi_GEMs-V2400
Genes (42): TNNC1, MRNIP, QSOX1, POU3F1, KIN, RNASE1, UBE2Q1, ANGPTL2, TPRN, DHX8, GPX3, NKG7, SMAD9, HSPG2, POM121C, SLC9A6, ARHGAP29, COLEC12, SMOX, KIDINS220, PGGHG, DAPP1, TMF1, ZNF529, IL33, SELENOM, MYADM, OPA1, GJA4, REL, XPNPEP3, SERPINH1, TNFSF10, MYB, PLEKHB1, GPS2, PGAP3, NUDT19, HCAR3, THBD, SHLD2, AREG

Column: pcbi.1010761.s009.xlsx-Epi_GEMs-V2401
Genes (42): PIK3C2A, FANCA, MED16, ZEB2, SLC25A30, VPS37B, SLC25A36, KRT81, MED1, CD300E, DGKH, CACUL1, GEM, SPHK1, GMEB1, H2BC5, PTPRE, EMP2, SETD1A, SFRP2, SNCG, LMTK1, IFI30, TRIM46, TRIM25, RASGEF1B, YY2, ANAPC1, TNIP3, MAML1, ZNF394, RNF24, LCOR, SLC35A1, CRYZL1, CHML, SPATA13, CAPN10, VPS26B, TBCCD1, LAMP3, ZSWIM1

Column: pcbi.1010761.s009.xlsx-Epi_GEMs-V2402
Genes (44): CPEB3, ZNF784, CENPW, NIPAL3, SRRT, EPS15L1, TBP, SGF29, ING3, GARRE1, C20orf204, CALD1, SPTBN1, CAPN7, RAB2B, MFAP5, DZIP3, DICER1, ZKSCAN1, SPSB2, KBTBD2, SCAI, ZMYM3, HMBOX1, ARID2, RALGAPA1, CREB3L2, ZNF799, U2AF1, AGAP9, CXCL16, POC5, TACSTD2, DRC12, VILL, ZNF385A, CENPL, OSM, MEFV, TMOD1, TAF1, ZNF567, GPR68, CLSTN1

Column: pcbi.1010761.s009.xlsx-Epi_GEMs-V2403
Genes (41): BTG2, CD300E, CYP4V2, S100A14, ZBTB33, CDK5R1, COL6A2, PLXDC2, AGO1, TBPL1, RGS3, ARHGAP11B, RC3H2, IGFBP7, WDR11, ARSB, INTS6L, CPEB4, COL12A1, ADIRF, NECTIN4, POMT1, LRRC8D, GNS, NKD2, ATP9B, DHFR2, GRAMD4, HBEGF, TENT5C, MTRFR, DIPK2A, CENPC, ZNF514, DCP1B, TMEM65, COL11A1, PRMT2IP, TADA2B, TMEM260, CRIP2

Column: pcbi.1010761.s009.xlsx-Epi_GEMs-V2404
Genes (47): PIAS2, FGD4, ZNFX1, HACD4, CKAP4, HIP1, DOT1L, DCAF1, BICD1, BMAL1, FBXW8, TDRD7, IRF9, DKK3, STK24, NAA16, SMYD4, ZNF75D, SYNM, KDM3A, AP1M1, HIPK2, C19orf38, ZNF507, ZCCHC7, TAGLN, RHOB, ECD, VPS13C, NOXA1, SZT2, ZNF544, ADAM12, WHAMM, RAP1GAP2, NFKBIA, MORN3, PATL1, VTI1A, DCAF8, MLLT10, LTO1, DUS2, AGK, CPQ, IFI27, ZNF254

Column: pcbi.1010761.s009.xlsx-Epi_GEMs-V2405
Genes (47): DOT1L, BMP2K, RALGPS2, CALHM2, FCSK, MED23, FBXL3, SCN9A, BNIP3, ZSWIM4, AEBP1, NT5C2, KAT6B, SMAD5, SNX14, DDI2, TUBD1, ITGA5, FBXO46, EDRF1, ZZEF1, SEMA3C, ATP6V0A1, LRG1, TMEM209, EID3, LMTK2, THADA, DPF2, ZNF333, MROH1, KIN, HEPHL1, RFLNB, PLCXD1, KIF22, SYMPK, TM7SF2, SULT1A1, TTC31, MED1, SGF29, MEGF9, NXPE3, ARID1B, MAL2, MPEG1
